Paper: PMC12293378
Gene lists read by software from the paper's tables and supplementary files (Rummagene). Names were converted to human gene symbols, whatever the organism studied; row order is not kept.

Column: cancers-17-02332.nxml-Table_1-Unnamed_0
Genes (33): ABI3BP PI4KA ZNF526 ZFP30 DCAF4L2 GOT2 POU2F2 VPS13C CMPK2 RPS17 SNAP29 DEDD2 NPY4R ZNF607 LZTR1 CPEB1 RSAD2 MBNL1 C2CD4A ZNF573 SERPIND1 GPRIN2 SLC38A7 TFG MMP16 CNOT1 RNF144A AIFM3 CNBD1 SUCNR1 ANXA8L1 CRKL C2CD4B
